Paper: PMC12855966
Gene lists read by software from the paper's tables and supplementary files (Rummagene). Names were converted to human gene symbols, whatever the organism studied; row order is not kept.

Column: 41439_2026_336_MOESM1_ESM.pdf-0-ZFPM1
Genes (7): CYBA IL17C CTU2 ZC3H18 MVD RNF166 SNAI3

Column: 41439_2026_336_MOESM1_ESM.pdf-2-CDT1
Genes (9): CDH15 ZNF778 PABPN1L APRT CBFA2T3 TRAPPC2L SLC22A31 ACSF3 GALNS
